Paper: PMC9426933
Source: Rummagene, which extracts columns of genes from supplementary tables. Genes are given as human symbols even where the study used another organism, and not in the table's order.

Column: pone.0269316.s003.xlsx-Compiled_data-5_5_X_10_6M_1; pone.0269316.s003.xlsx-Compiled_data-5_5_X_10_5M_1
Caption: 0.05 with N = 3. Raw data for Fig 4C can be found in **S3 Appendix**  Spreadsheet comprising the raw fluorescence intensity data used to generate Fig 4C.(XLSX)  Click here for additional data file
Genes (5): GPR143, CACNA1F, TAAR1, CD47, TAAR9
